Source: Rummagene, which extracts columns of genes from supplementary tables. Genes are given as human symbols even where the study used another organism, and not in the table's order.

Genes (21): ADAMTS15 ADAMTS3 ADAMTS9 ADAMTSL3 AGRN AMH CD151 CLDN1 COL14A1 EPCAM FMOD IHH LTBP2 MMP17 SFRP1 TGFBI TNR WNT4 WNT6 ZP2 ZP3
Column: 41598_2021_Article_84140.nxml--Gene_name
Caption: and binding55. As shown in Table 3, ZP3 showed a high abundance in the **4**  The FPKM value of the genes involving the extracellular matrix from G1p, G1d, G5p and G5d cellsGO term: extracellular matrix-secreted proteinsWNT4IHHCOL14A1WNT6ZP2SFRP1AMHZP3Fibronectin 1GO term: extracellular matrix-transmembrane proteins/membrane anchored proteinCLDN1EPCAMADAMTS9MMP17ADAMTSL3ADAMTS15ENSGALG00000008164AGRNNovel00781ADAMTS3LTBP2TNRFMODTGFBICD151

Genes (26): ACLY AKR1D1 ALB BRCA1 CLDN1 CYP11A1 ELAPOR1 ENG FADS2 FMOD GTSE1 IGSF10 INHBB IRF6 MRC2 NGFR PDLIM4 PPP1R3B RRM2 SIDT1 SLC45A3 STC1 STRA6 TNR WEE2 WT1
Column: 41598_2021_Article_84140.nxml--Gene_name_Gene_ID

Genes (29): ADAMTS3 ALAS1 AURKA BARD1 CCNO CDCA7 CORO2B CSRP1 DGAT2 DKK3 EMCN EPCAM IGFBP2 KIAA0040 KIF2C MMD MVD NPC2 NUF2 PLTP RFLNB SC5D SH3RF3 SMTN STAR TGFBI TMEM72 WNT4 ZP2
Column: 41598_2021_Article_84140.nxml--Gene_name_Gene_ID_1

Genes (28): ACAT2 CA9 CCNB2 CDH3 CDK1 DHCR7 FNDC1 HES1 KIF23 LDHB LSS MCAM NBL1 NUSAP1 PEBP1 PGRMC1 RETSAT RGS16 SGK2 SLC25A6 SLC5A6 SNX22 SQLE SVEP1 TCN2 TMEM184A TRAIP ZP3
Column: 41598_2021_Article_84140.nxml--Gene_name_Gene_ID_2

Paper: PMC7907084
